Source: Rummagene, which extracts columns of genes from supplementary tables. Genes are given as human symbols even where the study used another organism, and not in the table's order.

Genes (913): ABAT ABCA7 ABCC3 ABHD12 ABHD15 ACADVL ACAP1 ACD ACOX1 ACP5 ACSM3 ACSS1 ACSS2 ACTR5 ADARB1 ADAT1 ADCY9 ADORA2A ADORA2B AKAP10 AKTIP ALDH16A1 ALDH3A2 AMDHD2 AMFR ANGPTL6 ANKRD12 ANKRD27 ANKRD54 ANTKMT AP1B1 AP1M1 AP2S1 AP3D1 APCDD1 APOBEC3A APOBEC3C APOBEC3G APP ARHGAP27 ARL2BP ARL6IP1 ARMC6 ARMC7 ARRDC2 ARRDC5 ARSA ASGR2 ASPHD2 ASPSCR1 ATP13A1 ATP6V0D1 ATP6V1E1 ATP9B ATPAF2 AURKA AURKB AXIN1 AXL B3GNT8 BAIAP2 BBS2 BCAT2 BCKDHA BCKDK BCL2L13 BCR BECN1 BID BLVRB BPI BRCA1 BRD7 BRWD1 BSG CABLES2 CALCOCO2 CANT1 CAPN12 CAPNS1 CAPS CARD8 CARHSP1 CARM1 CASS4 CBX6 CCDC134 CCDC57 CCL23 CCT6B CCT8 CD209 CD2BP2 CD300C CD300LF CD33 CD40 CD68 CD79B CDC25B CDC34 CDC42EP1 CDK10 CDK5R1 CDK5RAP3 CDRT4 CDS2 CEACAM21 CEACAM3 CEACAM4 CENPB CENPN CENPV CEP192 CERK CES1 CETP CFD CFDP1 CHCHD10 CHD9 CHKB CHMP4B CHMP6 CHRNB1 CIMAP1B CKM CLCN7 CLDN7 CLEC10A CLEC11A CLEC18C CLEC4G CLIP3 CLN3 CMTM1 CMTM3 CNDP2 CNN2 COASY COG1 COL18A1 COLEC12 COMMD7 COMT COPS3 CORO7 COX11 COX6B1 CPAMD8 CPD CPNE1 CPPED1 CPT1B CRELD2 CRISPLD2 CRLF3 CRLS1 CRNKL1 CRYBB2 CRYZL1 CSE1L CST3 CST7 CSTB CTNNBL1 CTNS CTSZ CTU2 CYB5A CYB5B CYB5D1 CYB5D2 CYB5R3 CYBA CYP2S1 CYP4F22 CYYR1 DCAKD DCTN5 DCUN1D3 DCXR DDA1 DDRGK1 DDT DDX5 DECR2 DEXI DGCR2 DGCR6 DGCR8 DGKE DHRS11 DHX34 DHX38 DHX58 DHX8 DIDO1 DIP2A DNAAF19 DNASE2 DNTTIP1 DPEP3 DRC4 DSTN DTD1 DUS3L DUSP14 DUSP18 DUSP3 E2F4 ECH1 EDC4 EDEM2 EFTUD2 EGLN2 EIF2S2 EIF3D EIF3G EIF5A EIF6 ELAC1 ELAC2 ELANE ELL ELMO3 ELP2 EMILIN2 EMP3 ENOSF1 ENTPD6 EP300 EPB41L3 EPOR ERCC1 ERCC2 ERGIC3 EVI2A EVI5L EXOSC6 FAHD1 FAM110A FAM3B FASN FBXO31 FCER2 FCGBP FCGRT FCHO1 FECH FHOD1 FKBP1A FKRP FLCN FLYWCH1 FLYWCH2 FN3KRP FOXK2 FOXRED2 FPR1 FPR2 FSTL3 FTO FTSJ3 FXYD5 FZD2 GAA GALNS GCAT GCDH GDE1 GDPD3 GEMIN4 GET1 GFOD2 GGA2 GGNBP2 GGT1 GGT7 GINS2 GINS3 GIPC1 GLG1 GLOD4 GMIP GNA11 GNB1L GNG7 GNGT2 GNPTG GOSR2 GOT2 GPR108 GPRC5C GPX4 GRAMD1A GRAMD4 GRB2 GRWD1 GSTT1 GYS1 H1-0 HAGH HAGHL HAUS8 HDAC10 HDHD2 HEATR3 HEATR6 HMGN1 HNRNPL HOOK2 HOXB2 HP HSBP1 HSDL1 ICAM2 ICAM3 ICAM4 IFI30 IFNAR1 IFNGR2 IFT52 IL10RB IL12RB1 IL27RA IL4R IMPA2 INO80C IQCK IRF3 IRF8 ISOC2 ITCH ITGAM ITGAX ITGB2 ITPA ITSN1 JUP KANK2 KCNE1 KCNJ2 KCNN4 KCTD15 KCTD5 KDELR1 KIF16B KLF2 KLHDC4 KLHL10 KLHL36 KRT10 KSR1 L3MBTL2 LASP1 LGALS1 LGALS2 LGALS9 LIG1 LILRA1 LILRA2 LILRA3 LILRB1 LILRB4 LIME1 LIN7B LITAF LLGL1 LMAN1 LONP1 LONP2 LPCAT2 LRG1 LRP3 LRRC25 LSM14A LSM4 LSM7 LTBP4 LYL1 LYRM1 LZTR1 MAF MALT1 MAN2B1 MAP1LC3B MAP1S MAP4K1 MAPK3 MARCHF2 MBP MBTPS1 MCM5 MCOLN1 ME2 MED16 MED29 MEFV MEI1 METTL4 MEX3C MFSD11 MGRN1 MIB1 MIF MIF4GD MKNK2 MLKL MLST8 MMD MOCOS MON1B MORC2 MPHOSPH6 MPO MPPE1 MPRIP MRI1 MRPL12 MRPL28 MRPL34 MRPL39 MRPL54 MRPS26 MRPS6 MRPS7 MT1A MT1E MT1H MT1X MT2A MTHFSD MX1 MX2 MXRA7 MYH3 MYO18A MYO19 MYO1D MYOM1 N4BP1 NAE1 NAGA NAGLU NAGPA NANP NAPB NAPG NAPSA NARF NARS1 NCF4 NCOR1 NDUFA3 NDUFA7 NDUFB7 NDUFV3 NEDD4L NEFH NHERF1 NIP7 NKG7 NLRC5 NLRP1 NLRP12 NLRP2 NME1 NME2 NME3 NME4 NMRAL1 NOD2 NOMO3 NOP56 NOSIP NPC1 NPEPL1 NPLOC4 NQO1 NR1H2 NR2F6 NSF NSFL1C NSMCE1 NTSR1 NUCB1 NUFIP2 NUP50 NUP88 NUTF2 OCEL1 OLIG2 OPA3 OPRL1 OR7D2 OSBPL2 OSCAR P2RX1 P2RX5 P2RY11 PACSIN2 PANX2 PAQR4 PARD6A PARVG PCMTD2 PCNT PDCD5 PDE6G PDE9A PDXP PECAM1 PEDS1 PEPD PEX11G PFKL PGAP3 PGP PGS1 PHKB PHLDB3 PHLPP2 PIAS2 PICK1 PIGL PIGN PIGP PIGQ PIK3IP1 PIP4K2B PISD PITPNA PLA2G4C PLAUR PLCG2 PLD2 PLEKHF1 PLTP PMAIP1 PMFBP1 PMM1 PMM2 PMP22 PNKP PNPO POLDIP2 POLR2C POLR2I POLR3K POLRMT PPDPF PPM1F PPP1R16B PPP4R1 PRAM1 PRDX2 PREX1 PRKAR1A PRKCA PRKD2 PRMT2 PRMT7 PRPF31 PRPSAP2 PRR5 PSMB3 PSMD3 PSMG1 PTGIR PTGR3 PTPN1 PTTG1IP PYGB QTGAL RAB11FIP3 RAB11FIP4 RAB22A RAB31 RAB40B RAB40C RAB4B RAB8A RABEP1 RAD51C RALBP1 RASD1 RASGRP4 RBBP8 RBCK1 RBM39 RCN3 RCVRN RDH13 RFWD3 RHOT1 RHPN2 RIOK3 RNF126 RNF138 RNF166 RNF167 RNF213 RNF215 RNF40 RNMT ROGDI RPA1 RPAIN RPH3AL RPL13 RPL13A RPL28 RPN2 RPS15A RPS16 RPS2 RPS21 RPS5 RPS9 RRP7A RSPRY1 RYR1 S1PR4 SAE1 SAMM50 SARM1 SARS2 SAT2 SCAND1 SCO1 SCO2 SCPEP1 SCRN2 SDCBP2 SEC11C SEH1L SEPTIN9 SERINC3 SERPINB10 SERPINB8 SERPINF1 SERPINF2 SERTAD3 SETD4 SF3A1 SGCA SGSH SGTA SH3BP1 SHKBP1 SHMT1 SHPK SIGLEC10 SIGLEC11 SIGLEC12 SIGLEC16 SIGLEC5 SIGLEC7 SIGLEC9 SIK1 SIN3B SIRAL2 SIRPA SIRPB1 SIRPD SLC16A5 SLC17A9 SLC1A5 SLC25A19 SLC25A39 SLC27A1 SLC38A10 SLC39A11 SLC39A3 SLC44A2 SLC47A1 SLC5A11 SLC66A2 SLC7A5 SLC7A6 SLC7A6OS SLC9A8 SLFN12 SLFN5 SMAD7 SMARCB1 SMARCD2 SMARCE1 SMOX SMYD4 SNAI3 SNAP29 SNRPD3 SNX11 SNX20 SNX5 SOX15 SPAG7 SPATA20 SPATA2L SPG7 SPHK1 SPINT2 SPIRE1 SPNS1 SPNS3 SRR SRXN1 SSBP4 SSH2 ST6GALNAC2 STARD3 STK11 STK4 STX8 STXBP2 SULF2 SULT1A1 SUPT4H1 SYMPK SYNGR1 SYNGR2 SYS1 TADA2A TAF1C TBCD TBKBP1 TCF3 TCFL5 TCN2 TECR TFIP11 TFPT THBD THOC5 THRA TIAM1 TICAM1 TIGD7 TIMM22 TIMM44 TIMP2 TK1 TK2 TMC4 TMC6 TMC8 TMED1 TMED6 TMEM101 TMEM107 TMEM160 TMEM205 TMEM220 TMEM86B TMEM91 TMEM97 TMUB2 TMX3 TMX4 TNFSF12 TNFSF13 TNFSF14 TNNT1 TOB1 TOM1 TOMM34 TOP3A TOP3B TP53I13 TPD52L2 TPST2 TRABD TRADD TRAP1 TRAPPC2L TRAPPC5 TRIB3 TRIM37 TRIOBP TRIP10 TRPC4AP TRPM4 TRPV2 TSEN34 TSEN54 TSHZ1 TSKS TSPO TST TTC19 TTC3 TTC38 TTC39C TTLL12 TUBB6 TUFM TWSG1 TXNDC11 TXNL1 TXNRD2 TYK2 U2AF1L4 UBA52 UBE2I UBE2L3 UBE2Z UBN1 UBXN6 UCKL1 ULK2 UNKL UPK3A USF2 USP10 USP14 VAPA VASP VAT1 VAV1 VKORC1 VPS16 VPS53 VRK3 VSTM1 WDR18 WDR7 WFIKKN1 WIPI1 XAB2 XAF1 XRCC1 XRN2 YDJC YIF1B YJU2B YPEL2 YWHAB YWHAE YWHAH ZBED4 ZC3H4 ZCCHC14 ZDHHC7 ZFP1 ZFP14 ZFP30 ZFP82 ZFP90 ZFPM1 ZNF101 ZNF132 ZNF155 ZNF160 ZNF175 ZNF177 ZNF181 ZNF20 ZNF200 ZNF205 ZNF211 ZNF213 ZNF224 ZNF256 ZNF266 ZNF276 ZNF317 ZNF319 ZNF320 ZNF324 ZNF329 ZNF333 ZNF334 ZNF337 ZNF397 ZNF404 ZNF415 ZNF418 ZNF419 ZNF429 ZNF439 ZNF470 ZNF480 ZNF493 ZNF500 ZNF519 ZNF529 ZNF543 ZNF548 ZNF558 ZNF559 ZNF565 ZNF573 ZNF585A ZNF586 ZNF613 ZNF614 ZNF668 ZNF671 ZNF689 ZNF74 ZNF75A ZNF763 ZNF776 ZNF792 ZNF805 ZNF823 ZNF83 ZNF85 ZNF91 ZNF93 ZSCAN18
Column: pcbi.1007770.s021.txt--gname
Caption: MSEdir estimates for monocyte experiments.Given are the MSEdir on the test set for various BAGEA fits to the monocyte data.(TXT)  Click here for additional data file

Genes (34): BHLHE40 BRCA1 CEBPB CHD1 E2F6 EBF1 ELF1 ELK1 ELK4 ETS1 EZH2 FOXP2 KDM5B MAZ MYC NFE2 NR2C2 PHF8 PML RBBP5 SIX5 SPI1 SREBF1 SRF STAT1 STAT3 TAF1 TBP TCF7L2 THAP1 UBTF YY1 ZEB1 ZNF274
Column: pcbi.1007770.s017.txt--assay
Caption: BAGEA effect size estimates for GTEx experiments.Given are the ω effect size estimates for various BAGEA fits to GTEx data. Only effect sizes with absolute value above 0.001 are included.(TXT)  Click here for additional data file

Genes (129): ARID3A ATF1 ATF2 ATF3 BATF BCL11A BCL3 BCLAF1 BDP1 BHLHE40 BRCA1 BRF1 BRF2 CBX3 CCNT2 CEBPB CEBPD CHD1 CHD2 CREB1 CTCF CTCFL E2F1 E2F4 E2F6 EBF1 ELF1 ELK1 ELK4 EP300 ETS1 EZH2 FOSL1 FOSL2 FOXA1 FOXA2 FOXM1 FOXP2 GATA1 GATA2 GATA3 GTF2B GTF2F1 HDAC1 HDAC2 HDAC6 HMGN3 HNF4A HNF4G HSF1 IKZF1 IRF1 IRF3 IRF4 JUN KDM5B MAZ MBD4 MEF2A MEF2C MTA3 MYBL2 MYC NANOG NFATC1 NFE2 NFIC NFYA NFYB NR2C2 NR2F2 PHF8 PML POLR3A POU2F2 POU5F1 PPARGC1A PRDM1 RBBP5 RCOR1 REST RFX5 RUNX3 RXRA SAP30 SETDB1 SIN3A SIRT6 SIX5 SMARCC1 SMARCC2 SMC3 SP1 SP2 SP4 SPI1 SREBF1 SRF STAT1 STAT2 STAT3 STAT5A SUPT20H SUZ12 TAF1 TAF7 TAL1 TBL1XR1 TBP TCF12 TCF3 TCF7L2 TEAD4 TFAP2A THAP1 TRIM28 UBTF USF1 USF2 WRNIP1 YY1 ZBTB33 ZBTB7A ZEB1 ZKSCAN1 ZNF217 ZNF263 ZNF274 ZZZ3
Column: pcbi.1007770.s019.txt--Assay
Caption: Directed Annotations to tissue/cell type mapping.Given are the mappings between the ExPecto annotations and the Roadmap tissues, as well as ENCODE cell lines.(TXT)  Click here for additional data file

Paper: PMC7332077
